Paper: PMC4816540
Source: Rummagene, which extracts columns of genes from supplementary tables. Genes are given as human symbols even where the study used another organism, and not in the table's order.

Column: ppat.1005466.s002.xlsx-Table_S2-Gene_Symbol
Caption: the results led to validation of 19 (61%) out of the 31 primary hits (**S2 Table**)  Summary of the follow-up siRNA screen.For the deconvolution screen, the four individual duplexes siRNAs from each siRNA pool were used. The measured effects of each annotated siRNA duplex on VEEV infection rate and cell number were normalized to that observed with control siRNA.(XLSX)  Click here for additional data file
Genes (31): MAPK8IP1, CLTB, SH3GLB2, AP1M1, CLTA, ARF6, ACTR3, VCP, SH3GLB1, RAB5A, ARPC2, RAB11A, RAB11B, ARPC5, COPA, HIP1R, CLTC, ARPC4, ARPC1B, STAU1, PIP5K1A, WASF2, RAC1, SEC13, AP2A2, ARF1, CIB2, ITSN2, CYTH3, IP6K3, PI4KA

Column: ppat.1005466.s001.xlsx-Table_S1-Gene_Symbol
Caption: siRNAs against 51 host trafficking factors decreased VEEV infection rate by >30% (Z-score <-2) (**S1 Table**)  Summary of the primary siRNA screen.The primary screen was performed using a pool of four siRNA duplexes per gene from a Dharmacon Membrane Trafficking library. The measured effects of each annotated siRNA pool on VEEV infection rate and cell number were normalized to that observed with control siRNA.(XLSX)  Click here for additional data file
Genes (139): GIT1, CAMK1, HIP1, ATP6V0A1, EPN3, CBLB, PAK1, ARRB1, ITSN2, TSG101, BIN1, WASF3, VAMP1, TNIK, ACTR2, WASF2, RAB6B, CLINT1, DNM1, ERC1, NSF, CAV3, ARRB2, SAR1A, SNX2, ARPC1B, RAB11FIP5, FYN, RAB8B, CDC42, BECN1, RAB5C, RAB11B, MAPK8IP1, EPN2, VAV2, SEC13, GRB2, DNM2, RAB3D, CBLC, PACSIN1, DNM3, PIK3CG, CFL1, COPA, VCP, RHOA, HIP1R, MAP1LC3A, MAP4K2, AP2A1, RAB3C, RAB8A, ARF6, AP1M1, ROCK1, NEDD4, EPS15, ARPC3, RAB3A, RAB5A, CIB2, AP4E1, ARFIP2, GORASP1, VPS4A, RAB4A, ARPC2, DIAPH1, ASAP2, ROCK2, RAB2A, SNAP91, RAB29, SYT2, SNX1, DAB2, WAS, VAPB, HGS, EPN1, PI4KA, AP2M1, ATG12, AMPH, VAMP2, RAB11A, SH3GLB2, EPS15L1, MAPK8IP2, CLTA, AP3D1, RAB3B, AP1B1, PDCD6IP, CLTB, SYNJ2, SYT1, RAB7B, WASF1, ADAM10, AP2A2, PICALM, PACSIN3, CAV1, LIMK1, ARPC4, ARF1, VAPA, EFS, PIP5K1A, RAB6A, CLTC, RAB4B, CIB3, CYTH3, CAV2, SH3GLB1, CLTCL1, PIK3C2G, RAB1A, EEA1, CBL, IP6K3, NEDD4L, ITSN1, ATM, EZR, CIB1, AP2B1, STAU1, AP1M2, SYNJ1, ARPC5, ACTR3, RAC1, RAB5B, MAPK8IP3
